Paper: PMC12080014
Gene lists read by software from the paper's tables and supplementary files (Rummagene). Names were converted to human gene symbols, whatever the organism studied; row order is not kept.

Column: 40478_2025_Article_2028.nxml-Table_2-Protein
Genes (12): CXCL10, ICAM1, TNF, CCL4, CXCL12, CCL5, CCL2, IL1RN, IL6, CXCL1, TIMP1, CCL3
